Gene lists read by software from the paper's tables and supplementary files (Rummagene). Names were converted to human gene symbols, whatever the organism studied; row order is not kept.

Genes (14): RPS20, RPS26, RPS24, RPS23, RPS25, RPS21, RPS19, RPS16, RPS13, RPS17, PSMD1, RPS18, RPS5, RPS15
Column: entropy-23-01077.nxml--Abbr
Caption: Eora26 Industry Code DescriptionS1S2S3S4S5S6S7S8S9S10S11S12S13S14S15S16S17S18S19S20S21S22S23S24S25S26

Paper: PMC8392627
